Paper: PMC10259477 (part 3 of 5)
Gene lists read by software from the paper's tables and supplementary files (Rummagene). Names were converted to human gene symbols, whatever the organism studied; row order is not kept.

Column: elife-85970-supp3.xlsx-RA-id; elife-85970-supp4.xlsx-RA-id
Genes (1698): AACS, ABCA1, ABCA3, ABCB7, ABCC4, ABCF1, ABCF3, ABHD14B, ABHD17A, ACADM, ACADVL, ACBD7, ACKR3, ACOX1, ACP1, ACP6, ACSL6, ACTA2, ACVR1, ACVR2A, ADAM10, ADAMTS1, ADAMTS17, ADAMTS6, ADAP1, ADCY2, ADCY9, ADCYAP1, ADGRB1, ADPRS, ADRA2C, AEBP2, AFAP1L1, AFDN, AFF4, AFG1L, AFTPH, AGFG1, AHCYL1, AHI1, AIFM2, AIG1, AJAP1, AK1, AK4, AK5, AKAP1, AKAP10, AKAP9, AKT3, ALCAM, ALDH16A1, ALDH1A2, ALG5, ALKBH5, ALPL, ALYREF, AMD1, AMER2, AMIGO1, AMN1, AMT, ANAPC11, ANAPC13, ANKLE2, ANKRD11, ANKRD12, ANKRD17, ANKRD28, ANKRD29, ANKS1A, ANOS1, ANTXR2, ANTXRL, ANXA4, AP3B2, AP3D1, AP4M1, AP4S1, APBA2, APLP2, APOA1, AQP1, ARF3, ARHGAP19, ARHGEF28, ARHGEF5, ARID1B, ARID3A, ARK2C, ARMH4, ARNT, ARPC5, ARRDC4, ASB16, ASL, ASTN2, ATAD2B, ATG14, ATMIN, ATOSA, ATP13A2, ATP13A3, ATP1B2, ATP2A3, ATP2B2, ATP2B4, ATP5F1D, ATP5PF, ATP6AP1, ATP6V1A, ATP7A, ATP8A2, ATXN1, ATXN3, ATXN7L3, AUH, AUTS2, B2M, B3GALT1, B9D2, BAALC, BAZ2B, BBOX1, BCAN, BCHE, BCL11B, BCL6, BDH2, BDNF, BEND2, BEND3, BEND6, BHLHE23, BHLHE40, BHLHE41, BMERB1, BMS1, BOLA3, BRCC3, BRD2, BRD3, BRS3, BRWD1, BSG, BTBD10, BTF3L4, BUD23, BYSL, C1QB, C1QTNF4, C2CD4C, CA10, CA8, CAB39, CAB39L, CACFD1, CACNA1C, CACNA1H, CACNB3, CACNB4, CACNG4, CACNG5, CAD, CADM1, CALB2, CALCB, CALCRL, CALD1, CALN1, CAMK2B, CAMK2D, CAMK2N1, CAMK2N2, CAMK4, CAMKMT, CAP2, CAPRIN2, CARHSP1, CARTPT, CASK, CAVIN2, CBLB, CBX1, CBX4, CBX7, CCDC12, CCDC137, CCDC181, CCDC186, CCDC39, CCDC59, CCDC80, CCDC90B, CCN2, CCND1, CCND2, CCNDBP1, CCNY, CCPG1, CCT7, CD24, CD63, CD74, CD99, CDC42BPA, CDK10, CDKL5, CDKN1B, CELA3B, CELF4, CELF5, CEND1, CENPI, CENPU, CENPW, CEP162, CEP83, CERS5, CETN2, CFAP53, CGNL1, CHAC1, CHD3, CHD4, CHD7, CHEK1, CHGA, CHGB, CHM, CHMP4C, CHP1, CHPF, CHRM2, CHRNA4, CHST15, CHST2, CHST8, CHTOP, CIAO2B, CIAO3, CIRBP, CISH, CKAP4, CKS2, CLASP2, CLDN11, CLEC16A, CLEC3B, CLGN, CLINT1, CLIP2, CLK2, CLK4, CLMN, CLN5, CLPTM1, CLSTN3, CLU, CLYBL, CMBL, CMC2, CMIP, CNKSR2, CNMD, CNN3, CNOT1, CNOT4, CNPY3, CNTFR, CNTNAP1, COBLL1, COCH, COG3, COL12A1, COL1A2, COL4A2, COL5A1, COL6A3, COMMD8, COMMD9, COPS6, COPS9, COPZ1, CORIN, CORT, CPLX2, CPLX3, CPNE4, CPT1A, CRACD, CRAT, CREBL2, CREM, CRHBP, CRHR2, CRIM1, CRIP1, CRMP1, CRTAC1, CRYAB, CRYZL1, CS, CSDE1, CSK, CSMD1, CSMD3, CSTA, CTDP1, CTDSPL, CTSB, CTSO, CTTN, CTXN1, CUEDC1, CUL4B, CUX1, CUX2, CWC27, CXCL14, CXXC5, CYFIP1, CYSTM1, DAAM1, DAB2, DAD1, DAGLB, DAPK3, DBN1, DBR1, DCAF5, DCAF8, DCAKD, DCBLD1, DCN, DCTN1, DDOST, DDRGK1, DDX17, DDX23, DDX24, DDX42, DDX46, DDX56, DECR2, DEF8, DERA, DES, DFFB, DGKB, DHCR24, DHRS7, DHX35, DHX36, DHX40, DHX9, DIO2, DIP2B, DIRAS2, DIS3, DISP1, DIXDC1, DLAT, DLGAP3, DLK1, DNAJB2, DNAJB6, DNAJC21, DNALI1, DNM1, DNMT3A, DOCK4, DOK7, DPCD, DPH5, DPM1, DPP10, DPP6, DPYSL2, DQX1, DRD3, DSC1, DSCAM, DST, DUSP1, DUSP12, DUSP14, DUSP23, DYNC1LI2, DYNC2I1, DYNLT2, ECE2, ECH1, ECHS1, EDEM3, EEF1AKMT4, EEF1E1, EEF2, EFHD1, EFNA2, EGF, EGR1, EIF1AD, EIF4G3, EIF5B, ELFN2, ELMOD2, ELOB, ELOC, EMC2, EMC4, EMCN, EML6, EMX2, EPB41L1, EPB41L2, EPB41L4A, EPHB1, EPHX2, EPOR, EPS15, ERBB4, ERCC4, ERGIC1, ERLIN2, ERMN, ETFRF1, ETV1, ETV5, EXOC2, EXOSC6, F3, FAAH2, FAAP100, FABP7, FADS1, FAF1, FAH, FAM131A, FAM171A1, FAM171A2, FAM184B, FAM20A, FAM219B, FAM8A1, FASTK, FAXDC2, FBXL16, FBXL18, FBXL4, FBXL5, FBXO11, FBXO2, FBXO34, FBXW4, FBXW7, FCHSD2, FDFT1, FDPS, FDX2, FEM1B, FERMT1, FERMT2, FGF1, FGF10, FILIP1L, FJX1, FKBP1B, FKBP5, FKBP8, FMC1, FMOD, FN1, FNBP1L, FNDC3A, FNDC9, FNIP1, FOXG1, FOXO3, FRMD8, FRS2, FRYL, FSTL4, FUT8, FXYD2, GABARAP, GABRB1, GADD45B, GADL1, GAL3ST1, GALNTL6, GAS7, GCC2, GCHFR, GCLM, GDA, GDPD5, GEMIN4, GFAP, GFOD1, GHR, GID8, GIT1, GJC1, GJD2, GJE1, GLRA2, GLRA3, GLRX2, GLRX5, GLS, GLUD1, GM2A, GMCL1, GNAL, GNB1, GNG5, GNG7, GNL3, GOLGA7, GOLIM4, GOLT1B, GPAA1, GPALPP1, GPC6, GPER1, GPHN, GPLD1, GPM6A, GPR12, GPR146, GPR158, GPR52, GPR68, GPR78, GPRIN1, GPT2, GPX3, GPX4, GPX7, GREM1, GRHPR, GRIA1, GRIK1, GRIN1, GRIN3A, GRM4, GRM5, GRN, GSDME, GSR, GSTK1, GTF2F1, GTF2F2, GTF2H5, GTF3C2, GTPBP8, GUCY1A2, GXYLT2, HAPLN2, HBS1L, HCFC2, HCN1, HCN2, HDAC1, HDAC10, HDGFL2, HDGFL3, HDX, HEG1, HELLS, HELZ, HERPUD1, HEXIM1, HHLA2, HIGD1A, HIGD2A, HIKESHI, HIP1, HIPK1, HIPK3, HMG20A, HMGA1, HMGB2, HMGCLL1, HMGN5, HMGXB4, HMOX2, HNRNPR, HOOK1, HOXC13, HPCA, HPCAL4, HRH3, HROB, HS3ST4, HS6ST1, HS6ST3, HSD3B7, HSPA2, HSPA5, HSPH1, HTATIP2, HYPK, IAPP, IBA57, ICE1, IDH3B, IDNK, IER3IP1, IFFO1, IFT80, IGF2, IGFBP2, IGFBP4, IKZF4, IL16, IL18BP, IL23A, ILF3, ILKAP, ILRUN, IMP3, IMPA1, ING4, ING5, INHBB, INPPL1, INTS12, INTS6, IPO9, IQUB, IRAG1, IRAK2, IRF2BP2, IRS4, ITGA6, ITGB1, ITGB5, ITIH5, ITPA, ITPKA, ITPKB, ITPR1, JADE2, JAGN1, JAK1, JAM2, JCAD, JMJD8, JPH1, KANK3, KAT2A, KAT6A, KAT6B, KBTBD8, KCNA5, KCNC2, KCNF1, KCNG2, KCNH2, KCNH5, KCNIP2, KCNJ2, KCNJ5, KCNK3, KCNK9, KCNQ5, KCNS1, KCNS2, KCNT2, KCTD16, KCTD2, KDM2A, KDM6A, KGD4, KIAA0040, KIAA0319L, KIAA0930, KIF21B, KIF26A, KIF3C, KLC4, KLF15, KLF3, KLF9, KLHDC8A, KLHL11, KLHL13, KLHL20, KLHL6, KRTCAP3, KTN1, KYAT1, L2HGDH, LACTB, LAMA4, LAMTOR2, LAMTOR5, LAPTM4A, LARP4, LDAH, LDB2, LDLRAD4, LEF1, LEPROTL1, LETM1, LGALS1, LGI2, LGMN, LHFPL6, LHPP, LHX9, LINGO3, LIPG, LMAN1, LMAN2, LMAN2L, LMBRD1, LMBRD2, LMO1, LMTK2, LONP1, LONP2, LONRF2, LOX, LOXL1, LPGAT1, LPIN1, LPL, LRFN2, LRFN5, LRP1, LRRC40, LRRC4B, LRRC4C, LRRC57, LRRC58, LRRC75B, LRRIQ1, LRRK2, LRRN1, LSG1, LSM6, LSP1, LTO1, LYPD1, LYPLA2, LYRM4, LZTFL1, LZTS1, MAFB, MAFK, MAGI1, MAGI3, MAGOH, MAN1A2, MAN1C1, MAN2A2, MAP1LC3A, MAP2K1, MAP2K3, MAP3K12, MAP3K13, MAP4K3, MAP7D1, MAP7D2, MAP7D3, MAP9, MAPK11, MAPKAPK5, MAPRE3, MARCHF1, MARCHF11, MARCKS, MARVELD1, MAT2A, MATCAP1, MBD3, MBD4, MBNL2, MBTD1, MCL1, MCTP2, MDM4, MED13L, MED31, MEF2D, MEGF11, MEMO1, MERTK, METRN, METTL21A, METTL23, METTL26, METTL4, METTL8, MFAP4, MFSD12, MGLL, MGP, MGST3, MICALL2, MICU1, MICU3, MIEF2, MIOS, MKNK1, MLC1, MMACHC, MMD, MMD2, MMP15, MMP16, MNS1, MORN4, MPC2, MPHOSPH6, MPPED2, MPRIP, MPST, MRPL10, MRPL17, MRPL18, MRPL21, MRPL34, MRPL4, MRPL52, MRPL55, MRPS10, MRPS12, MRPS15, MRPS18C, MRPS21, MRPS22, MRPS24, MRPS30, MRPS7, MRTFA, MSI2, MSL1, MSN, MTA1, MTCL1, MTCL2, MTERF2, MTHFD1, MTMR9, MTNR1B, MTPN, MTSS2, MVB12B, MXI1, MYBBP1A, MYDGF, MYH9, MYO1B, MYO5B, MYOC, NAA30, NACC2, NAIF1, NALF1, NANOS1, NAPRT, NBL1, NBR1, NCKAP1, NCKIPSD, NCOR2, NDE1, NDUFA11, NDUFA13, NDUFA3, NDUFAF2, NDUFB11, NDUFB4, NDUFS7, NDUFS8, NDUFV3, NECAP1, NECTIN3, NEDD8, NEK11, NELL2, NET1, NETO1, NEUROD1, NEUROD6, NEXMIF, NFE2L1, NFIB, NFIC, NFIL3, NFIX, NFRKB, NFYA, NHLRC1, NHSL1, NHSL2, NID1, NIN, NINJ2, NIP7, NIPA2, NIPSNAP1, NKX2-1, NKX2-2, NMT1, NOG, NOL7, NOP10, NOSIP, NOTCH1, NOTCH2, NPLOC4, NPM1, NPM3, NPRL3, NPTN, NPTX1, NPTX2, NPTXR, NPW, NPY, NPY5R, NR2C2, NR2C2AP, NR2F1, NR2F2, NR3C1, NR4A3, NRBP1, NRBP2, NRCAM, NRDE2, NRG3, NRIP2, NRN1, NRP1, NSA2, NSMCE2, NSMF, NSRP1, NSUN2, NT5DC2, NT5DC3, NT5M, NTAN1, NTS, NUB1, NUCKS1, NUDT12, NUDT14, NUP62CL, NUTF2, NXNL1, NXNL2, NXPE3, NYX, OAF, OAZ2, OGA, OLFML2A, ONECUT1, OPTN, OSBP2, OSBPL8, OSGEP, OTUD4, OTX1, OXA1L, OXSR1, OXTR, P3H1, PACSIN1, PAK5, PAM16, PAN3, PANK3, PAPSS1, PARG, PARVA, PATJ, PBX1, PCBP2, PCDH11X, PCIF1, PCLO, PCP4, PCSK2, PCSK6, PCYOX1, PCYT1A, PDAP1, PDCD2, PDE10A, PDE4D, PDE7B, PDIA6, PDK2, PDPK1, PDYN, PDZD2, PDZRN3, PEBP4, PELO, PENK, PER2, PER3, PEX13, PEX19, PEX5L, PFDN2, PFDN5, PFKFB2, PFKFB3, PFN1, PGAP1, PGAP2, PGBD5, PGM1, PGM2, PHF14, PHF21A, PHGDH, PHLDA2, PHOSPHO2, PHPT1, PHYHIP, PHYHIPL, PI4KB, PIANP, PIGG, PIGH, PIK3CD, PIK3IP1, PIK3R6, PIM3, PIN1, PIP4P2, PKP4, PLA2G12A, PLA2G15, PLAC8, PLAC9, PLCD4, PLCG1, PLK2, PLP1, PLPP4, PLPP7, PLPPR3, PLXDC2, PLXNB1, PLXNB2, PLXND1, PMM2, PMVK, PNISR, PNKD, PNKP, PNN, PNRC1, PODXL, POLB, POLD2, POLE2, POLR1B, POLR2C, POLR2F, POLR2G, POLR3C, POLR3K, POMT1, POU3F2, PPARGC1A, PPEF1, PPID, PPIL1, PPIP5K2, PPM1B, PPM1F, PPM1K, PPME1, PPP1R13B, PPP1R15B, PPP1R1B, PPP1R1C, PPP2R5C, PPP3CC, PPP6R2, PPRC1, PRCC, PRDM2, PRDM8, PRELP, PRICKLE1, PRKAR2A, PRKCB, PRKCE, PRKX, PRLR, PRNP, PROCA1, PRPF39, PRPF8, PRRC2B, PRSS12, PSMB3, PSMB6, PSMD2, PSMG1, PTAR1, PTCD2, PTCHD1, PTDSS2, PTGES3, PTGFR, PTMA, PTMS, PTP4A3, PTPN1, PTPRO, PTPRS, PTPRT, PTS, PUM3, PURG, PXK, PXN, PYCR3, PYGO2, QRFPR, QSOX2, QTMAN, R3HDM1, R3HDM2, RAB12, RAB20, RAB37, RAB39A, RAB3B, RABGAP1, RABGGTB, RAD50, RAD9B, RADX, RALB, RALY, RANBP1, RAP1GDS1, RAP2A, RAPGEF1, RARRES2, RASD1, RASD2, RASSF1, RASSF5, RASSF8, RBBP4, RBFA, RBFOX2, RBFOX3, RBM26, RBM43, RCAN3, RCC1L, RCHY1, RCOR1, RCOR3, RD3, RDX, REC114, RELN, RERE, RFC1, RFESD, RGCC, RGS10, RGS12, RGS17, RGS2, RGS5, RGS8, RGS9, RHEB, RHOT2, RHPN1, RIC8A, RIMBP2, RIOK3, RIPK4, RIT2, RLF, RMDN2, RMND5A, RNASEH1, RND3, RNF111, RNF126, RNF144B, RNF168, RNF19B, RNFT2, RNPC3, ROCK1, ROCK2, RP2, RPA2, RPGRIP1L, RPH3A, RPIA, RPL10, RPL10A, RPL11, RPL14, RPL18, RPL19, RPL22L1, RPL28, RPL29, RPL30, RPL31, RPL36, RPL36A, RPL39, RPL7L1, RPLP1, RPLP2, RPP21, RPS12, RPS13, RPS15A, RPS17, RPS18, RPS21, RPS23, RPS26, RPS27, RPS28, RPS29, RPS3A, RPS6KA2, RPS6KC1, RPS9, RPUSD1, RPUSD3, RRBP1, RSPO2, RSPRY1, RSRC2, RTF2, RTN3, RUNX1T1, RUSC1, RWDD3, RXRA, RXRB, RYR3, S100A10, S100B, SACS, SAMD8, SAMTOR, SAP30, SAP30BP, SAP30L, SAPCD2, SART3, SAT1, SBSPON, SCAMP4, SCARB1, SCARF2, SCD, SCD5, SCFD2, SCG2, SCN2B, SCRG1, SCUBE1, SDAD1, SDE2, SEC14L1, SEC16A, SEC22A, SEC22B, SEC24C, SEC31B, SEC61G, SELENOH, SELENOP, SELENOW, SEMA3D, SEMA4B, SEMA4G, SEPSECS, SERF2, SERINC2, SERP1, SERPINH1, SETD6, SETD9, SFSWAP, SGCB, SGCG, SGSM1, SGTA, SH2B2, SH3BGRL, SHC4, SHE, SHISA8, SHISAL1, SHMT2, SHOC2, SIDT2, SIK1, SIK2, SIN3A, SIX2, SIX3, SKAP2, SLC10A1, SLC11A1, SLC15A2, SLC16A9, SLC17A5, SLC18A3, SLC20A1, SLC24A4, SLC25A11, SLC25A14, SLC25A16, SLC25A22, SLC25A24, SLC25A32, SLC25A36, SLC29A1, SLC2A1, SLC30A1, SLC30A5, SLC35A1, SLC35B4, SLC35F1, SLC35H1, SLC36A4, SLC37A3, SLC40A1, SLC44A5, SLC4A3, SLC5A6, SLC6A2, SLC7A5, SLC8A3, SLC9A1, SLC9A6, SLC9D1, SLCO3A1, SLF1, SLITRK5, SMAP2, SMC3, SMIM32, SMPDL3B, SMU1, SMYD5, SNAI2, SNAPC2, SNCA, SNCG, SNRNP200, SNRNP25, SNRNP27, SNRNP35, SNRPA, SNRPE, SNRPG, SNTG1, SNX1, SNX10, SNX13, SNX17, SNX3, SNX33, SOBP, SOD1, SOD3, SORBS1, SORL1, SOX4, SOX6, SOX8, SOX9, SPA17, SPAG1, SPATA2, SPATS2L, SPDL1, SPECC1, SPG7, SPICE1, SPINK2, SPIRE2, SPOCK1, SPOCK2, SPON1, SPOPL, SPOUT1, SPPL2A, SPPL2B, SPPL3, SPRY1, SPRYD3, SPTBN1, SRD5A2, SRGAP2, SRGN, SRP14, SRPK1, SRPRA, SRRM1, SRSF2, SRSF4, SS18L2, SSBP3, SSR4, SSRP1, SST, SSTR2, ST3GAL2, ST6GAL1, ST7L, ST8SIA3, STAC, STARD4, STARD7, STAT1, STBD1, STC1, STC2, STEAP2, STING1, STK39, STMN1, STMN4, STMP1, STRIP1, STUB1, STX6, STXBP1, SUPT4H1, SURF2, SURF4, SUV39H1, SV2A, SV2B, SV2C, SVBP, SVIL, SVOP, SYAP1, SYF2, SYNE3, SYNGR2, SYT12, SYT16, SYTL1, TAC1, TADA2A, TAF3, TAF4, TAFA2, TAGAP, TANGO2, TAX1BP1, TBC1D10A, TBC1D9, TCERG1, TCF7L2, TCHP, TCIRG1, TCOF1, TDG, TECPR1, TECR, TESC, TFG, TFRC, TGFBR2, THRB, THY1, TIMCC, TIMM10, TIMM44, TIPE3, TJP1, TLE3, TMBIM1, TMBIM4, TMBIM6, TMCO6, TMED3, TMED4, TMED7, TMEM121, TMEM131, TMEM141, TMEM14A, TMEM170B, TMEM179, TMEM200A, TMEM200B, TMEM200C, TMEM218, TMEM229B, TMEM248, TMEM269, TMEM272, TMEM50A, TMEM50B, TMEM59L, TMF1, TMOD1, TMSB15B, TMSB4X, TMT1A, TMTC4, TMX2, TNFRSF21, TNKS, TNR, TNRC6A, TNRC6C, TNS1, TOB1, TOB2, TOMM34, TOP1, TOX, TP53BP1, TP53I11, TP53INP2, TPBG, TPCN1, TPST1, TRA2A, TRAPPC1, TRAPPC2L, TRAPPC8, TRIB1, TRIB2, TRIL, TRIM25, TRIM8, TRIM9, TRIR, TRMT10B, TRMT112, TRNAU1AP, TRPM2, TRRAP, TSC22D3, TSHZ1, TSHZ3, TSLIG1, TSPAN7, TSPOAP1, TSTD3P, TTC28, TTC8, TTF1, TTL, TTLL7, TUBB3, TUT7, TWF1, TWF2, TWNK, TXN, TXNL4A, TXNL4B, TYR, TYSND1, TYW3, UBA52, UBALD2, UBAP2L, UBE2D2, UBE2G2, UBFD1, UBIAD1, UBL3, UBL5, UBQLN1, UBR2, UBR4, UBXN4, UFC1, ULK1, UNC13C, UNC5B, UNC5C, UNC80, UPF1, UPF2, URI1, UROD, USB1, USP15, USP22, USP3, USP30, USP5, USP53, UVSSA, VAC14, VAMP3, VAMP8, VAPA, VAT1L, VEGFA, VGLL3, VIM, VIP, VIT, VMP1, VOPP1, VPS13A, VPS16, VPS28, VPS39, VPS4B, VPS50, VPS51, VSTM2A, VSTM2L, VTN, WAC, WARS1, WDR20, WDR35, WDR37, WDR54, WDR75, WDR83OS, WDR86, WHAMM, WNK1, WNT5A, WNT7B, WSCD1, WWP1, XKR6, XRCC5, XRCC6, XYLB, YBX1, YIF1B, YIPF4, YKT6, YPEL2, YPEL4, ZBTB16, ZBTB18, ZBTB2, ZBTB4, ZBTB43, ZBTB5, ZDHHC1, ZDHHC23, ZDHHC3, ZDHHC7, ZDHHC8, ZFAND2A, ZFAND5, ZFAND6, ZFC3H1, ZFP91, ZGPAT, ZHX1, ZHX3, ZIC1, ZIC2, ZMAT4, ZMAT5, ZNF142, ZNF407, ZNF462, ZNF536, ZNF593, ZNF618, ZNF804B, ZNRF3, ZRANB1, ZW10, ZYG11B

Column: elife-85970-supp3.xlsx-RA-Unnamed_91; elife-85970-supp4.xlsx-RA-Unnamed_91
Genes (27): ANKS1A, CACNG5, CORT, DERA, FKBP8, GCC2, KCNC2, MMP16, MSL1, NMT1, NR2C2, ONECUT1, PCLO, PPRC1, PRPF39, PYGO2, RALY, RAPGEF1, RGS8, SNRNP27, SNX10, SRPRA, SYAP1, SYTL1, TMED4, YKT6, ZMAT4

Column: elife-85970-supp3.xlsx-RA-Unnamed_92; elife-85970-supp4.xlsx-RA-Unnamed_92
Genes (151): ABCA3, ACP1, AFDN, AKAP9, AMER2, AMIGO1, ANKRD17, ANKS1A, AP3B2, ARF3, ARPC5, ATP1B2, C1QB, CAB39, CACFD1, CACNG5, CAMK4, CCPG1, CENPW, CEP162, CIAO2B, CLU, CNTNAP1, COMMD9, CORT, CPLX2, CRACD, CYSTM1, DAD1, DAGLB, DDRGK1, DDX46, DERA, DLAT, DSCAM, DST, ELOC, FAM171A2, FBXL4, FJX1, FKBP8, FXYD2, GABARAP, GCC2, GDPD5, GLRX5, GNG7, HIGD1A, HIGD2A, HSD3B7, HYPK, IAPP, ICE1, IL23A, ING5, ITPA, JAGN1, KCNC2, KCNH5, KCTD16, KLC4, KLHL6, KRTCAP3, KYAT1, LONP1, LRRC4C, MAGOH, MAP7D1, MAP7D3, MATCAP1, MEGF11, MMP16, MPHOSPH6, MRPL17, MRPL34, MRPS12, MRPS21, MSL1, MTMR9, MXI1, NBR1, NDUFB11, NEUROD1, NMT1, NPM1, NR2C2, NRP1, NXPE3, ONECUT1, OSGEP, PACSIN1, PCLO, PDAP1, PEX13, PHPT1, PLAC8, PLCD4, PMM2, PNN, POLR2F, POLR2G, PPME1, PPP1R13B, PPRC1, PRPF39, PSMB6, PYCR3, PYGO2, RALY, RAP1GDS1, RAPGEF1, RBFOX3, RGS12, RGS8, RPGRIP1L, RPL11, RPL14, RPL28, RPL31, RPS12, RPS18, RPS23, RSRC2, RYR3, S100B, SCN2B, SGCB, SLC25A11, SNRNP27, SNRPG, SNX10, SPIRE2, SRPRA, STMP1, SUPT4H1, SYAP1, SYTL1, TCERG1, THY1, TMED4, TMEM218, TMEM272, TWF2, UFC1, USB1, USP15, VPS4B, WDR83OS, YKT6, ZMAT4, ZRANB1

Column: elife-85970-supp3.xlsx-RA-Unnamed_93; elife-85970-supp4.xlsx-RA-Unnamed_93
Genes (259): ABCF1, ACBD7, ACP1, ADCYAP1, AFDN, AKAP9, ALDH16A1, AMER2, AMIGO1, ANKLE2, ANKRD17, AP3B2, AP4M1, AP4S1, APBA2, ARF3, ARPC5, ATG14, ATP1B2, ATP6AP1, BEND6, BSG, C1QB, CADM1, CALN1, CASK, CCDC186, CCPG1, CENPW, CERS5, CHD4, CHGB, CHST2, CIAO2B, CIRBP, CLDN11, CLEC3B, CLU, CNKSR2, CNOT1, CNTNAP1, COMMD8, COMMD9, COPS9, COPZ1, CPLX2, CPLX3, CRACD, CREM, CRMP1, CRTAC1, CSK, CSTA, CTDSPL, CYSTM1, DAD1, DAPK3, DBN1, DCAF5, DDRGK1, DDX46, DHCR24, DLAT, DPP6, DQX1, DSCAM, DST, EEF2, EIF5B, ELOC, EPB41L1, ERLIN2, ETV1, FAAH2, FAM171A2, FAM184B, FBXL5, FBXO34, FCHSD2, FGF1, FN1, FNDC3A, FOXO3, FXYD2, GABARAP, GDPD5, GJD2, GLS, GNG7, GOLGA7, GOLIM4, GPR158, GPX4, GRM5, GSDME, GTF2F1, HBS1L, HEXIM1, HIGD1A, HIGD2A, HNRNPR, HSD3B7, HSPA5, HYPK, ICE1, IDNK, IGFBP2, IL23A, ING5, IRF2BP2, ITPA, JAGN1, KCNH2, KCNS1, KLC4, KRTCAP3, KYAT1, LHFPL6, LIPG, LMAN2, LMO1, LONP1, LSM6, MAFB, MAGOH, MAP7D1, MATCAP1, MBNL2, MEMO1, MFAP4, MGLL, MICU3, MPC2, MPHOSPH6, MPRIP, MRPL17, MRPL34, MRPS12, MRPS21, MTMR9, MTNR1B, MTPN, MXI1, NCOR2, NECAP1, NELL2, NEUROD1, NEXMIF, NFE2L1, NFIB, NPM1, NR4A3, NRCAM, NRP1, NUB1, NUCKS1, NXPE3, OPTN, OSGEP, PACSIN1, PBX1, PDAP1, PDE10A, PFDN2, PHF21A, PHPT1, PLAC8, PLAC9, PLCD4, PMM2, PNISR, PNN, PODXL, POLR2F, POLR2G, PPME1, PPP1R13B, PSMB6, PTGES3, PTMA, PTMS, PYCR3, QRFPR, RABGAP1, RAD50, RAP1GDS1, RASSF8, RBFOX3, REC114, ROCK1, RPGRIP1L, RPIA, RPL11, RPL14, RPL28, RPL29, RPL31, RPLP2, RPS12, RPS18, RPS23, RSRC2, RTN3, S100B, SAMD8, SAT1, SCARB1, SCARF2, SCN2B, SEC22A, SEC61G, SERP1, SETD6, SGCB, SIN3A, SLC25A11, SMAP2, SNRPG, SNTG1, SNX3, SOX9, SPATS2L, SPIRE2, SPON1, SPPL3, SRRM1, SRSF4, SST, STARD7, STAT1, STMP1, STXBP1, SUPT4H1, SVBP, TCERG1, THY1, TMBIM6, TMEM131, TMEM141, TMEM269, TRAPPC2L, TWF2, UBE2D2, UBL3, UBQLN1, UFC1, ULK1, VAC14, VPS50, WDR54, WDR83OS, WHAMM, XRCC5, YBX1, YPEL4, ZNF462, ZNF593, ZNF618, ZRANB1

Column: elife-85970-supp3.xlsx-RA-Unnamed_94; elife-85970-supp4.xlsx-RA-Unnamed_94
Genes (160): ADCYAP1, AEBP2, AK4, ANKLE2, AP4M1, APBA2, ATG14, ATP8A2, ATXN1, AUTS2, BMS1, BRD3, BSG, CALN1, CASK, CELF5, CERS5, CETN2, CHD4, CHGB, CHST2, CIRBP, CLASP2, CLDN11, CLEC3B, CNKSR2, CNOT1, CPLX3, CREM, CRMP1, CSK, CTDSPL, DPP6, DYNC1LI2, EIF5B, EPB41L1, ETV1, FAF1, FAM171A1, FBXO34, FCHSD2, FGF10, FN1, FNDC3A, FOXO3, GJD2, GLS, GNB1, GOLGA7, GOLIM4, GRIA1, GRM5, GTF2F1, HEXIM1, HMOX2, HNRNPR, HS6ST3, HSPA5, IDNK, IGFBP2, ILF3, IRF2BP2, JPH1, KCNS1, LDAH, LHFPL6, LIPG, LMTK2, MAFB, MAN1A2, MAN1C1, MAP7D2, MEF2D, MGLL, MICU3, MPRIP, MRPS10, MRPS15, MTNR1B, MTPN, NCOR2, NDUFA13, NECAP1, NELL2, NEXMIF, NFE2L1, NFIB, NPTN, NR4A3, NRIP2, NTAN1, NUCKS1, OAZ2, PAPSS1, PBX1, PDE10A, PODXL, PTGES3, PTMA, PTMS, PXK, RABGAP1, RASSF8, REC114, RERE, RHEB, RNFT2, ROCK1, RPIA, SAMD8, SCARB1, SCG2, SEC22A, SERPINH1, SETD6, SIK1, SIN3A, SIX2, SLC6A2, SLC7A5, SMAP2, SNAPC2, SNRPA, SNX1, SORL1, SOX4, SPOCK2, SPON1, SPPL3, SPRY1, SRSF4, SST, STAC, STAT1, STC1, STXBP1, TAC1, TMBIM6, TMEM200A, TNFRSF21, TNRC6A, TRIB2, TTC8, TTLL7, TYSND1, UBE2D2, UBL3, UBQLN1, ULK1, USP53, VIP, VPS39, VPS50, VTN, WHAMM, YBX1, ZDHHC3, ZNF462, ZNF593, ZNF618

Column: elife-85970-supp3.xlsx-RA-Unnamed_95; elife-85970-supp4.xlsx-RA-Unnamed_95
Genes (13): DOCK4, DPP10, DPYSL2, FABP7, GNB1, ILF3, MRPS10, NDUFS8, NPTN, NRIP2, RPS13, TAC1, VTN

Column: elife-85970-supp3.xlsx-RA-Unnamed_96; elife-85970-supp4.xlsx-RA-Unnamed_96
Genes (34): ACVR2A, ATP5F1D, ATP5PF, DPYSL2, ELOB, FABP7, FMC1, JADE2, LAMTOR2, LAMTOR5, LAPTM4A, LTO1, MRPL55, NDUFA11, NDUFB4, NDUFS8, NOP10, NSA2, NSRP1, PHYHIPL, RAP2A, RPL36, RPL39, RPS13, RPS17, RPS27, RPS28, RPS29, RUNX1T1, SPTBN1, TAX1BP1, TOP1, UBA52, VSTM2L

Column: elife-85970-supp3.xlsx-RA-Unnamed_97; elife-85970-supp4.xlsx-RA-Unnamed_97
Genes (35): ACVR2A, ATP5F1D, ATP5PF, DDX17, ELOB, FMC1, FRYL, GRIN1, HMGN5, JADE2, LAMTOR2, LAMTOR5, LAPTM4A, LTO1, MRPL55, NDUFA11, NDUFB4, NOP10, NR2F2, NSA2, NSRP1, PHYHIPL, RPL36, RPL39, RPS17, RPS27, RPS28, RPS29, RUNX1T1, SPTBN1, TAX1BP1, TOP1, UBA52, VSTM2L, ZBTB18

Column: elife-85970-supp3.xlsx-RA-Unnamed_98; elife-85970-supp4.xlsx-RA-Unnamed_98
Genes (19): APLP2, ATP2B2, CISH, CRHBP, DDX17, DNM1, ELMOD2, FAM20A, FRYL, GRIN1, GRM4, HMGN5, NR2F2, SCD5, SLC25A22, SNX13, TBC1D9, TSPAN7, ZBTB18

Column: elife-85970-supp3.xlsx-RA-Unnamed_99; elife-85970-supp4.xlsx-RA-Unnamed_99
Genes (13): APLP2, ATP2B2, CISH, CRHBP, DNM1, ELMOD2, FAM20A, GRM4, SCD5, SLC25A22, SNX13, TBC1D9, TSPAN7
